Source: Rummagene, which extracts columns of genes from supplementary tables. Genes are given as human symbols even where the study used another organism, and not in the table's order.

Genes (25): ALDOB ALPL APOB CD3E COL11A2 COL4A5 CYBB CYP27A1 F8 FBN1 G6PC1 G6PD GCH1 GCK GJB2 GLA IL2RG INS KCNQ1 PLAU PROP1 RB1 RET SLC25A15 TTPA
Column: v1.xml-Table_1-Gene

Genes (14): ARSA ASPA CLN3 CTSA DMD ETHE1 GNS GUSB MECP2 RPE65 SCN1A SLC6A8 TBX1 TTPA
Column: v1.xml-Table_2-Gene

Paper: PMC11625596
